Paper: PMC4848533
Gene lists read by software from the paper's tables and supplementary files (Rummagene). Names were converted to human gene symbols, whatever the organism studied; row order is not kept.

Column: srep25272-s2.xls-新建文本文档-Gene_Symbol
Caption: Supplementary Dataset
Genes (274): ACO1, ACSL5, ACTG1, ACVRL1, ADAM17, ADRA1D, AKAP10, AKT1, ALCAM, ANGPTL4, ANXA2R, AOX1, APOBEC3F, APOL2, APP, ARHGAP6, ARL9, ATF2, ATP1B1, BATF2, BBS4, BCL2L13, BCL6, BTN3A2, BTN3A3, C6orf141, CASP1, CBLL1, CBR3, CCDC159, CCNK, CD274, CD9, CDK14, CDK19, CDK7, CEACAM1, CH25H, CHST5, CHSY3, CLDN20, CLDN23, CLEC4M, CMPK2, COL25A1, CREBRF, CTNNB1, CXCL1, CXCL10, CXCL16, CXCL6, CXCR4, DDX60, DHCR24, DIRAS3, DLD, DLEU7, DLG1, DLL1, DNAJB6, DNMT1, DRG1, DTX3L, DUSP5, EDA, EGR1, ELF1, ELL, EPGN, EPSTI1, F13B, FAM111A, FBXO32, FBXO6, FGF2, FGF7, FGFBP1, FPGT, GAK, GBP1, GCH1, GHRL, GIMAP8, GMPR, GNB4, GPR180, GRIA1, GRK4, GRM4, HES4, HFE, HLA-A, HLA-E, HLA-F, HOOK3, IFI44L, IFI6, IFIH1, IFIT1, IFIT3, IFIT5, IFNB1, IGF1R, IL15RA, IL18BP, IL23A, IL4I1, IRAK1, IRF1, JUNB, KRT24, LAMA1, LAMP3, LAP3, LDAH, LGALS3BP, LGALS8, LGALS9, LGMN, LNPEP, LRRC1, LY6E, MAP2, MAP3K2, MAT2A, MBD1, MED23, MEF2D, MEGF10, MET, METTL4, MICB, MOV10, MRPL47, MRRF, MS4A5, MSX1, MT1F, MX1, MX2, MYD88, NCOA7, NECTIN2, NELL1, NEMF, NEUROD6, NKTR, NKX3-1, NLRC5, NOCT, NPM1, NT5E, OAS2, OPA3, PAPSS1, PARP10, PARP12, PARP14, PARP4, PCGF5, PDCD11, PDCD1LG2, PHF1, PHF11, PHF5A, PHKB, PKIA, PLAC8, PLAT, PLEKHA4, PLSCR1, PML, PMS2, PNPO, PPP1R13L, PPP2CB, PRKDC, PRRC2A, PSMB9, RANBP3L, RASSF1, RBCK1, RBFOX2, RBM26, RBPMS, REEP6, RESF1, RGS20, RGS4, RIC1, RIGI, RNF114, RNF19B, RNF213, RRAS2, RSAD2, RSPO3, RTP4, RUSC1, SAA2, SAMD9, SAMD9L, SAMHD1, SDAD1, SDF2, SETD4, SGCE, SGMS2, SGTA, SHFL, SLC12A4, SLC26A6, SLFNL1, SNRPB2, SNRPC, SNX21, SNX6, SP100, SRPRB, ST6GAL2, STAT1, STAT2, STAT3, STC2, STEAP3, STK10, SWAP70, SYT17, TACC3, TAP1, TAP2, TBX1, TENT5A, TGIF2, TIMM44, TLN1, TLR3, TMBIM1, TMEM109, TMEM140, TMEM229A, TMEM248, TMEM63A, TNFSF10, TNFSF13B, TNRC6A, TRAK2, TRIM22, TRIM25, TRIM26, TYMP, UBE2L6, UNC93B1, URAD, VAV3, VEGFB, VEGFC, VLDLR, WARS1, WBP2, WHAMM, WWTR1, XAF1, YIPF6, YWHAH, ZC3HAV1, ZFYVE26, ZNF12, ZNF275, ZNF28, ZNF449, ZNF618, ZNF687, ZNF711

Column: srep25272-s2.xls-新建文本文档-Ensembl
Caption: Supplementary Dataset
Genes (240): ACO1, ACSL5, ACTG1, ACVRL1, ADAM17, ADRA1D, AKAP10, AKT1, ALCAM, ANGPTL4, ANXA2R, AOX1, APOL2, APP, ARHGAP6, ARL9, ATF2, ATP1B1, BATF2, BBS4, BCL2L13, BCL6, BTN3A2, BTN3A3, C6orf141, CASP1, CBLL1, CBR3, CCNK, CD274, CDK14, CDK19, CEACAM1, CH25H, CHSY3, CLDN20, CMPK2, CREBRF, CTNNB1, CXCL1, CXCL10, CXCL16, CXCR4, DDX60, DHCR24, DIRAS3, DLD, DLEU7, DLG1, DNAJB6, DNMT1, DRG1, DTX3L, DUSP22, DUSP5, EDA, EGR1, ELF1, EPGN, EPSTI1, F13B, FAM111A, FBXO32, FBXO6, FGF2, FGF7, FGFBP1, FPGT, GAK, GBP1, GHRL, GIMAP8, GMPR, GNB4, GPR180, GRIA1, GRK4, GRM4, HES4, IFI6, IFIH1, IFIT1, IFIT3, IFIT5, IFNB1, IGF1R, IL15RA, IL18BP, IL4I1, IRAK1, IRF1, JUNB, KRT24, LAMA1, LAMP3, LAP3, LDAH, LGALS3BP, LGALS8, LGALS9, LGMN, LNPEP, LRRC1, LY6E, MAP2, MAP3K2, MAT2A, MBD1, MED23, MEF2D, MEGF10, MET, METTL4, MOV10, MRPL47, MRRF, MS4A5, MSX1, MT1F, MX1, MX2, MYD88, NECTIN2, NELL1, NEMF, NEUROD6, NKTR, NKX3-1, NLRC5, NOCT, NPEPPS, NPM1, NT5E, OAS2, OPA3, PAPSS1, PARP12, PARP14, PARP4, PCGF5, PDCD11, PDCD1LG2, PHF11, PHKB, PKIA, PLAC8, PLAT, PLEKHA4, PLSCR1, PML, PNPO, PPP1R13L, PPP2CB, PRKDC, RANBP3L, RBCK1, RBFOX2, RBM26, RBPMS, REEP6, RESF1, RGS20, RGS4, RIC1, RIGI, RNF114, RNF19B, RNF213, RSAD2, RSPO3, RTP4, RUSC1, SAMD9, SAMD9L, SAMHD1, SDAD1, SDF2, SETD4, SGCE, SGMS2, SGTA, SHFL, SLC12A4, SLC26A6, SLFNL1, SNRPB2, SNX21, SNX6, SP100, ST6GAL2, STAT1, STAT2, STAT3, STC2, STEAP3, STK10, SWAP70, SYT17, TACC3, TBX1, TENT5A, TGIF2, TIMM44, TLN1, TLR3, TMBIM1, TMEM109, TMEM140, TMEM229A, TMEM248, TMEM63A, TNFSF10, TNFSF13B, TNRC6A, TRAK2, TRIM22, TRIM25, TYMP, UBE2L6, UNC93B1, URAD, VAV3, VEGFB, VEGFC, VLDLR, WARS1, WBP2, WHAMM, WWTR1, XAF1, YIPF6, YWHAH, ZC3HAV1, ZFYVE26, ZNF12, ZNF275, ZNF449, ZNF618, ZNF687, ZNF711
